Paper: PMC6917656
Source: Rummagene, which extracts columns of genes from supplementary tables. Genes are given as human symbols even where the study used another organism, and not in the table's order.

Column: fmicb-10-02885.nxml--Member
Caption: during infection processes, such as viral entry, replication, and viral particle assembly and movement (**Table 1**)  Function of the HSP-virus interactionDNAJA1, DNAJB1DNAJA2HSPDHSPA1AHSPA1, HSPA2, HSPA8HSPA5HSPA9HSP90AA1, HSP90AB1HSP90AA1HSP90AHSP90
Genes (5): HSP90AA1, HSPA5, HSPA1A, HSPA9, DNAJA2
